Gene lists read by software from the paper's tables and supplementary files (Rummagene). Names were converted to human gene symbols, whatever the organism studied; row order is not kept.

Genes (5): TPCN1 GRN TMEM106B MAPT PLCG2
Column: 41588_2024_2045_MOESM1_ESM.pdf-1-Unnamed_1

Paper: PMC12283389
